Source: Rummagene, which extracts columns of genes from supplementary tables. Genes are given as human symbols even where the study used another organism, and not in the table's order.

Genes (31): CDC42BPG CLK1 CLK2 CLK3 CLK4 CSK DAPK1 DAPK2 DCLK1 DCLK2 DDR1 DDR2 DMPK DYRK1B DYRK2 DYRK3 DYRK4 EGFR EPHA1 EPHA2 EPHA3 EPHA4 EPHA5 EPHA6 EPHA7 EPHA8 EPHB1 EPHB2 EPHB3 EPHB4 MAPK3
Column: ml4c00269_si_001.pdf-7-Kinase

Genes (22): CSF1R FER FGFR1 FGFR2 FGFR3 FGFR4 FGR FLT3 FYN GRK1 GRK2 GRK3 GRK4 GRK5 GRK6 GRK7 HCK HIPK1 HIPK2 HIPK3 HIPK4 IGF1R
Column: ml4c00269_si_001.pdf-7-Kinase_1

Genes (29): INSR IRAK1 IRAK4 ITK JAK1 JAK2 JAK3 KSR1 KSR2 LATS1 LATS2 LCK LIMK1 LIMK2 LRRK2 LYN MAK MAP2K1 MAP2K2 MAP2K3 MAPK10 MAPK8 MAPK9 MAPKAPK2 MAPKAPK3 MARK1 MARK3 MARK4 STK11
Column: ml4c00269_si_001.pdf-8-Kinase

Genes (24): MAP2K4 MAP2K5 MAP2K6 MAP2K7 MAP3K1 MAP3K2 MAP3K21 MAP3K3 MAP3K6 MELK MKNK1 MKNK2 MUSK MYLK3 MYLK4 MYO3A NEK1 NEK11 NEK2 NEK3 NEK4 NEK5 NEK6 STK26
Column: ml4c00269_si_001.pdf-8-Kinase_1

Genes (23): DSTYK PLK1 PLK2 PLK3 PRKX PTK2B RAF1 RET RIPK2 RIPK3 RIPK4 ROCK1 ROCK2 RPS6KA1 RPS6KA2 RPS6KA3 RPS6KA6 SBK1 SGK1 SGK2 SIK1 SIK2 SIK3
Column: ml4c00269_si_001.pdf-9-Kinase_1

Genes (23): NTRK1 NTRK2 NTRK3 SNRK SRMS SRPK1 SRPK2 STK16 STK33 SYK TAOK1 TBK1 TEC TESK1 TESK2 TGFBR2 TLK1 TLK2 TNIK TNK1 TSSK2 TTBK1 TTBK2
Column: ml4c00269_si_001.pdf-10-Kinase; ml4c00269_si_001.pdf-23-Kinase

Genes (12): TXK TYK2 ULK1 ULK2 ULK3 VRK1 VRK2 WEE1 WNK1 WNK2 WNK3 ZAP70
Column: ml4c00269_si_001.pdf-10-Kinase_1; ml4c00269_si_001.pdf-11-Kinase_1; ml4c00269_si_001.pdf-23-Kinase_1; ml4c00269_si_001.pdf-24-Kinase_1

Genes (30): CDC42BPG CLK1 CLK2 CLK3 CLK4 CSK DAPK1 DAPK2 DCLK1 DCLK2 DDR1 DDR2 DMPK DYRK1B DYRK2 DYRK3 DYRK4 EGFR EPHA1 EPHA2 EPHA3 EPHA4 EPHA5 EPHA6 EPHA7 EPHA8 EPHB1 EPHB2 EPHB3 EPHB4
Column: ml4c00269_si_001.pdf-13-Kinase; ml4c00269_si_001.pdf-20-Kinase

Genes (22): CSF1R FER FGFR1 FGFR2 FGFR3 FGFR4 FGR FLT3 FYN GRK1 GRK2 GRK3 GRK4 GRK5 GRK6 GRK7 HCK HIPK1 HIPK2 HIPK3 HIPK4 MAPK3
Column: ml4c00269_si_001.pdf-13-Kinase_1; ml4c00269_si_001.pdf-20-Kinase_1

Genes (28): IGF1R INSR IRAK1 IRAK4 ITK JAK1 JAK2 JAK3 KSR1 KSR2 LATS1 LATS2 LCK LIMK1 LIMK2 LRRK2 LYN MAK MAPK10 MAPK8 MAPK9 MAPKAPK2 MAPKAPK3 MARK1 MARK3 MARK4 MAST3 STK11
Column: ml4c00269_si_001.pdf-14-Kinase; ml4c00269_si_001.pdf-21-Kinase

Genes (24): MAP2K1 MAP2K2 MAP2K3 MAP2K4 MAP2K5 MAP2K6 MAP2K7 MAP3K1 MAP3K2 MAP3K21 MAP3K3 MAP3K6 MASTL MELK MKNK1 MKNK2 MUSK MYLK3 MYLK4 MYO3A NEK1 NEK11 NEK2 STK26
Column: ml4c00269_si_001.pdf-14-Kinase_1; ml4c00269_si_001.pdf-21-Kinase_1

Genes (23): DSTYK PKMYT1 PLK1 PLK2 PLK3 PRKX PTK2B RAF1 RET RIPK2 RIPK4 ROCK1 ROCK2 RPS6KA1 RPS6KA2 RPS6KA3 RPS6KA6 SBK1 SGK1 SGK2 SIK1 SIK2 SIK3
Column: ml4c00269_si_001.pdf-15-Kinase_1

Genes (24): NTRK1 NTRK2 NTRK3 SNRK SRMS SRPK1 SRPK2 STK16 STK33 SYK TAOK1 TBK1 TEC TESK1 TESK2 TGFBR2 TLK1 TLK2 TNIK TNK1 TSSK2 TTBK1 TTBK2 TXK
Column: ml4c00269_si_001.pdf-16-Kinase

Genes (11): TYK2 ULK1 ULK2 ULK3 VRK1 VRK2 WEE1 WNK1 WNK2 WNK3 ZAP70
Column: ml4c00269_si_001.pdf-16-Kinase_1; ml4c00269_si_001.pdf-17-Kinase_1

Genes (22): DSTYK PLK1 PLK2 PLK3 PRKX PTK2B RAF1 RET RIPK2 RIPK4 ROCK1 ROCK2 RPS6KA1 RPS6KA2 RPS6KA3 RPS6KA6 SBK1 SGK1 SGK2 SIK1 SIK2 SIK3
Column: ml4c00269_si_001.pdf-22-Kinase_1

Paper: PMC11571089
